Gene lists read by software from the paper's tables and supplementary files (Rummagene). Names were converted to human gene symbols, whatever the organism studied; row order is not kept.

Genes (467): C11orf71, ZNF552, MOCOS, TOP6BL, PGAP6, CTAG2, IGH, AMDHD2, IMPACT, PRSS3, NHERF1, HEXIM1, B9D1, DHX34, NDUFA7, TUBG2, PSMB9, GFUS, IL20RA, CROT, MFSD12, ITGA3, EPPK1, HOXA9, GSTM1, SPTBN2, ASPSCR1, KIF13B, DLAT, TBC1D22A, ARHGAP32, DHPS, TST, P2RY2, LST1, PRKAR2B, MPC2, IRF2BP1, RBPMS, ELP5, CTAG1A, ALDH3A2, LAMB2, ELMO2, DUSP4, DCPH1, LILRA6, TFAP2C, PRPF6, EVPL, SLC27A5, CHAD, ECI1, TCEAL9, AGO2, NIP7, BRF2, RPRD1A, NADSYN1, BTN3A1, MAGEA1, ERCC2, ADPRM, TMEM97, SLC2A3, FBXL6, DCXR, PHLPP1, PSD3, C8orf33, DDX52, PTOV1, TTC38, TRABD, CSF2RB, ABCC3, ANKRD40, METRN, PSMB8, GSTM3, ACACA, TOB1, APOL6, SH2D4A, ACSF2, SRSF1, SLC39A4, RAC2, RAB4A, LGALS2, PAFAH1B1, CBX6, SENP3, OPLAH, SMYD3, ITCH, BBS1, ESR1, BAIAP2, ZNF446, CYP2A7, ATP6V0A1, PEMT, CCNF, GSDMB, NAT1, APOBEC3F, ERBB2, CABYR, COX11, SLC16A6, MTFR1, MOCS3, TESMIN, CANT1, DRG2, SRC, SGSH, ABHD6, THRA, RMND1, LAMA3, DUS4L, KRI1, UNC119, ZNF250, NUP62, WDR18, NUP50, UBR5, TM7SF2, KLRK1, GEMIN4, ZNRD2, HSPBAP1, POLD4, E2F5, PSME3, HIGD1B, TRMU, NCOA3, LYPD3, SCCPDH, DDX28, EPS8L1, CPD, RDX, ESRP2, PRRG2, EXPH5, CLPB, SLC2A14, HEATR6, RANBP10, GABBR1, KLRB1, CD27, RAB40B, UBXN8, XYLT2, CBLC, BAIAP3, ARMCX2, SYNGR3, GPRC5C, CLDN7, LAPTM4B, HBS1L, TUBG1, SULT2B1, CA11, GSTM4, MTUS1, CCDC170, SRR, ZNF134, MBOAT7, EPHX2, CUEDC1, MZF1, MAP7, C3orf18, STK4, MAGEA3, TP53, GPR137B, SPATA2, SLC15A2, ST6GALNAC2, CARHSP1, ATP6V1C1, CD69, ASAH1, SHARPIN, GFER, NEDD4L, IL17RB, ABCA3, RND2, BCAS4, SRGAP2, DMTN, RABEP1, KLRC1, TTLL1, YAP1, CDK12, KCTD9, UQCRB, HOXA5, GADD45GIP1, P3H4, ARFRP1, ADCY9, CYB5B, LMF1, LILRB1, DHX58, HOXA7, ALG12, BTN3A3, TIMM44, TSPAN6, NCAPD3, ST14, AZIN1, ABHD3, RIBC2, FUZ, WWP1, ACOX2, MFNG, LRRC14, RTN2, RPS6KB1, BEX4, TEX14, ARHGAP35, NOL12, SRSF6, ATP9A, SPAG1, POLR3K, PPP1R3D, AP1G1, NAIP, APOBEC3C, CTTN, ACLY, NPEPPS, ZNF623, TRAF4, GGPS1, NSD3, FDX1, B4GALT4, SLC25A10, RWDD2A, CSTA, POGLUT1, PIGN, PRMT7, SRPRA, PNMT, ZNF287, ACBD4, FCGRT, CIAO3, TOMM22, EXOC7, GSR, SPA17, RAB11FIP1, ZBTB10, CBX8, PYGB, RNFT1, PCIF1, TAPBPL, TPD52, MAGEA2, BCL2, DCAF7, MRPS14, AKAP9, SLC47A1, DEGS1, PGM3, FLNB, ZNF329, MARK4, MR1, CACNA1D, NKX3-1, TKFC, SORL1, CORO1B, ZNF23, IGL, PEX1, SMN1, MPDU1, DIXDC1, MCM5, ZMAT5, ZNF587, APOBEC3A, TMEM135, GSTM2, MAGEA6, ULK2, APOL1, SLC20A2, RECQL5, RAB26, KCTD3, TRMT1L, CASD1, TTC12, ZSCAN18, RHOD, PLPBP, PARP3, AIF1, NOL3, ELOB, CYP2A6, POLI, SLC38A12, CHKA, NTHL1, SEMA3B, ARMCX1, LILRB2, FXYD3, CLEC4A, EZH1, ABAT, NCAPH2, RCOR3, BCAM, PSMD11, ENPP1, SPATA20, OSGIN2, GCAT, PRSS2, RFWD3, HOXA10, HPN, TPPP3, LGALS8, PRSS1, LGALS3BP, ACOX1, ZNF574, ATPAF2, SLC19A2, NUP93, SLC39A6, C2CD2L, RPL23, OSBPL1A, INTS7, OTUB1, RANBP3, BLVRB, FZD3, JHY, FDXR, TAP1, POP1, NLE1, PARD6B, UBE2O, MAP2K4, UTP25, EPN3, POLG2, EIF4EBP1, EDC4, FGFR1, ELOC, CYB561, BCAP29, SCYL3, HLA-E, LRFN4, KPNB1, HSF1, CNIH4, OXLD1, SNX16, CREBZF, CCND1, MRPS28, ZNHIT2, SARM1, STARD3, THEM6, ME1, EAF2, CBX4, TMEM123, LILRB3, MSRB1, KLRD1, FZD2, NLK, PEX7, POLDIP3, MED1, DBP, RAPGEFL1, IKBKB, NAT2, BEX3, CYP2B6, CDH1, PCM1, ZFTRAF1, CSTF1, NUDT18, ZNF395, SSH3, C1QBP, PYCR3, IGFALS, SLC52A2, HLA-DOB, NVL, PRKAR1A, GRINA, RARA, TMC6, LTB, ANGEL2, ATP2C1, VAMP4, WRN, NDUFS8, YJU2, GRHL2, EXOSC4, ZNF224, NCF4, RBBP8, SNX19, LIG3, PPP2R1B, BOP1, FKBP10, DUS2, BTN3A2, LSM12, SC5D, GOSR1, TXNRD3, NBN, KLRC3, RAMP2, RAD51C, G6PC3, CAMSAP2, TOM1L1, LACTB2, RPS6KB2
Column: 1752-0509-4-127-S4.XLS-mergedprobes-Symbol
Caption: merged (see methods). We used GDEC clustering and the tree cutting method to derive **4**  Additional file 4The microarray probes included in the 42 regional metagenes. This excel spreadsheet lists the microarray probes from the Affymetrix U133A platform that were included in the 42 regional metagene in this study, along with their gene annotations  Click here for file

Genes (17): BAIAP2, TP53, GADD45GIP1, ERBB2, TOB1, PRMT7, ZBTB10, DUSP4, LGALS8, POLD4, TSC2, EXOSC4, ESR1, PCM1, FGFR1, POLDIP3, MUC1
Column: 1752-0509-4-127-S1.XLS-Sheet1-Example_gene
Caption: centroids of clusters containing >90% genes from the same chromosome, giving rise to between 3**1**  Additional file 1Genomic regions co-expressed in four out of five datasets. This excel spreadsheet lists the Genomic regions co-expressed in 4/5 datasets. Regions are given in megabases. Cluster refers to a cluster of paralogs from the same gene family  Click here for file

Genes (71): CENPM, HMMR, CENPA, BUB1B, NDC80, CDCA8, MCM10, PKMYT1, JPT1, CENPF, PLK1, HJURP, CDCA3, ZWINT, PIMREG, CEP55, RRM2, TPX2, MKI67, NEK2, PTTG1, TIMELESS, MYBL2, DLGAP5, CCNB2, KIF14, TMPO, TTK, CCNE2, KIF2C, DTL, GINS1, KIF15, GTSE1, RAD51AP1, MCM2, ASPM, MELK, KIF11, FANCI, KIF18B, UBE2C, PCLAF, TACC3, TK1, CKS2, KIF4A, OIP5, NUSAP1, GINS2, AURKB, SPAG5, TYMS, AURKA, RAD51, TRIP13, LMNB1, CCNA2, BUB1, NCAPG, KIFC1, ESPL1, ASF1B, CDC20, RACGAP1, CENPE, PRC1, CENPU, KIF20A, FOXM1, BIRC5
Column: 1752-0509-4-127-S3.XLS-ProliferationMetageneProbes-Symbol
Caption: 2, and the genes that comprise the proliferation signature are detailed in Additional File **3**  Additional file 3The microarray probes included in the proliferation signature. This excel spreadsheet lists the microarray probes from the Affymetrix U133A platform that were included in the proliferation metagene in this study, along with their gene annotations  Click here for file

Paper: PMC2946304
